Paper: PMC9018837
Source: Rummagene, which extracts columns of genes from supplementary tables. Genes are given as human symbols even where the study used another organism, and not in the table's order.

Column: 41598_2022_Article_9497.nxml--Name
Caption: °C for 5 min, followed by 96 °C for 15 s, 60 °C for **2**  Primers for RT-qPCR and plasmid constructionCCNB1CDC25ACDC45CCDK1MCM3MCM4MCM6MCM7FEN1NEIL3POLEPOLE2EXO1RFC2RFC3RFC4ShctrlGAGCGTGACACGTTCGGAGTTTTTshUSP32
Genes (15): RFC4 EXO1 CDK1 RFC3 MCM3 FEN1 NEIL3 RFC2 MCM7 MCM6 CCNB1 POLE2 MCM4 POLE CDC25A
